Paper: PMC12108293
Source: Rummagene, which extracts columns of genes from supplementary tables. Genes are given as human symbols even where the study used another organism, and not in the table's order.

Column: animals-15-01364.nxml-Table_2-Gene_Name
Genes (6): MC4R, FASN, PRKAG3, CAST, LEP, ADIPOQ
